Paper: PMC8261504 (part 80 of 183)
Source: Rummagene, which extracts columns of genes from supplementary tables. Genes are given as human symbols even where the study used another organism, and not in the table's order.

Column: ADVS-8-2101458-s013.xlsx-S_Table_8_3_GSE21032-Unnamed_381
Caption: Supporting Table 8.3  Click here for additional data file
Genes (135): ABCG4, ACSL4, ADM, ANLN, ATP1A1, BCKDHA, BHLHE41, BUB3, C3AR1, CAPZA1, CCDC152, CCDC34, CCNE2, CDH3, CDK1, CDK13, CDK2, CELSR2, CFL2, CHD3, CLDN3, CLEC2B, CLK2, COXFA4L3, CPLANE1, CRNKL1, CUL1, CYB5B, CYP2A6, DCAF17, DEK, DIP2A, DPP3, ECHDC2, ECHDC3, ELK3, ENO2, ENOSF1, ENTPD1, ETS1, EXOSC2, FASTKD2, FAXDC2, FCGR3A, FGF1, FKBP14, FZD4, GATA4, GBX2, GHR, GNL3, GOLGA7, GPD2, GPR101, GSTM1, HSF1, IGLL1, IL27RA, KCNE4, KLHL5, LIMCH1, LRRN2, MICU2, MIEN1, MITF, MLLT6, MMD2, MOXD1, MRTO4, MTDH, NAE1, NCAPH, NFKBIA, NNMT, OR10K2, OTUD7B, PARP2, PEMT, PEX3, PFN2, PGM5, PMAIP1, PRPSAP1, PTGER4, PTGIR, PTPRD, PXDC1, RAB20, RAB38, RABL6, RAP2C, RPN1, RRM2, SACK1H, SAP30, SEC63, SESTD1, SET, SHCBP1, SKI, SKP2, SLC17A5, SLIT2, SMCP, SOCS6, SPAG9, SSBP2, STK17A, STMN3, SUPV3L1, TAGLN2, TCF7L2, TEK, TENT5C, TFE3, THBS1, THOC7, TPMT, TRIM16, TRIM38, TRIR, TSPOAP1, TTC39B, UBE2D1, VAMP4, VPS13B, WDR90, WWC3, ZFP2, ZNF281, ZNF592, ZNF593, ZNF600, ZNF711, ZSWIM9

Column: ADVS-8-2101458-s013.xlsx-S_Table_8_3_GSE21032-Unnamed_382
Caption: Supporting Table 8.3  Click here for additional data file
Genes (136): ABCC11, ACAD11, ACAP2, ACO1, ADGRA3, ADIPOQ, AHDC1, AK1, ANG, APOL3, AREG, ARF5, ARHGEF3, ARID3B, ATM, AZU1, BUB1, C1QC, CAPN6, CASP1, CAVIN2, CD59, CDC37, CDK14, CHAC1, CHST11, CLDN4, COL1A2, CPNE1, CRIM1, CRIPT, CSE1L, CTH, DAZAP1, DDX3X, DIO3, DNAJA4, DNASE2, DRD4, DYRK2, EDF1, EIF3L, EVI2B, EXT2, FAM43A, FAU, FBXO38, FEZ1, FOXD1, FST, FZD6, GAL, GLB1L2, GLIPR1, GNAS, GNPTAB, H1-2, HDHD5, HMOX1, HOXB7, HSPG2, IFT25, IGF1, IMPG2, ITGAL, JPH1, KCNJ2, KCNMA1, KDR, KIF2B, KMT5B, LAMA2, LDLRAD4, LIN37, LRCH1, LRRCC1, LY6G6C, MAFF, MSH3, NCAM2, NDUFAF1, NEU1, NPC1, OR10K1, P2RX4, PARL, PDLIM5, PHC1, PIWIL2, PPP2R5C, PROS1, PUDP, RABL3, RAD54B, RBM14, REEP6, RGS2, RNF168, RPAP2, SAMD1, SCCPDH, SDC2, SERPINC1, SLC16A1, SLC25A11, SLC25A36, SLC35A4, SLC39A9, SPRR1B, SSTR4, STING1, STRN3, SYNCRIP, TAF4, TASOR2, TF, THYN1, TIMM8B, TMEM106C, TMEM41A, TNP1, TRAF6, TRAPPC6A, TREM2, TRIM2, TSHZ3, TTC39A, TUBA3D, VAT1, VAV1, VAV3, VWA5A, WDR24, WNT5A, ZDHHC19, ZNFX1

Column: ADVS-8-2101458-s013.xlsx-S_Table_8_3_GSE21032-Unnamed_383
Caption: Supporting Table 8.3  Click here for additional data file
Genes (132): ADM, ANXA3, APOE, ARHGEF2, ARID4A, ASB11, ATP2B4, ATP5MJ, BARHL1, BOK, CCT4, CDC7, CHD4, CLDN8, CLMN, CREBL2, CTH, CTNNBIP1, CXCL8, CYCS, DCAF8, DLGAP4, EEF1E1, EIF2AK1, EIF4B, ENAH, ENPEP, ENPP2, FAM76B, FGF18, FKBP3, FSTL3, FZD7, GAB1, GAPT, GFRA1, GHITM, GNLY, HDAC4, HMGN4, HOXC12, HROB, HTATIP2, IGFBP4, IL11, INSC, IQCE, IVD, KIFAP3, KRT8, L1CAM, LDAF1, LRFN4, LYPLA1, MAD1L1, MAN1C1, MAPDA, MAT2A, MAX, MED21, METTL2B, MLLT6, MOB4, MUSTN1, MYO1C, NCAPD2, NCOA2, NDRG2, NEURL1, NFAT5, NME4, NUP153, ODAM, OR2A14, P4HA1, PAFAH2, PHF1, PIAS3, PKM, POMGNT1, PROS1, PSPH, PSTPIP1, RAB17, RACGAP1, RIMS4, RNF145, RNF157, RO60, RPS12, RREB1, RS1, SATB2, SDC2, SDR42E1, SEC14L1, SEC16A, SERPING1, SHFL, SIDT2, SLC1A5, SLC22A16, SLC2A3, SMARCA5, SNX2, SQSTM1, SRSF1, STAP1, STRN3, SYCE1, TAF9B, TCEA3, TFPI, TLL2, TMEM150C, TMEM41A, TOMM40, TPRKB, TRH, TRMT9B, TSR2, UQCC2, WDR31, WDR59, ZCCHC8, ZDHHC11, ZDHHC13, ZFP36L1, ZNF165, ZNF444, ZNF611, ZP3

Column: ADVS-8-2101458-s013.xlsx-S_Table_8_3_GSE21032-Unnamed_384
Caption: Supporting Table 8.3  Click here for additional data file
Genes (131): ACADVL, ACSL1, ADAM19, ADCYAP1, ADNP, ADRB2, AEBP2, APCDD1, APOE, ARFRP1, ARMC3, ARMC9, ATP11A, ATP11C, BCL2L13, BGN, C1QL1, CALR, CASP2, CDC37, CDS2, CHRM3, CLEC2D, CLINT1, CORO2B, CREB3L2, CRYAB, CYBB, DDX6, DENND5A, DNAJB6, DUT, EFNB1, EIF2D, EIF3L, EIF4E, ELL, EPHA1, ETV5, FAS, FCGR2B, FKBP6, FN1, FRRS1, FZD8, GADD45B, GBX1, GEMIN7, GPI, GPR161, GRB2, GTF3A, HAVCR2, HOXD8, IFIH1, INPP5A, IRAG2, KANSL1L, KCNB1, KIRREL1, KRT6A, LHFPL6, LOXL2, MAP3K5, MCCC2, MCM8, MGP, MTARC2, NRROS, NTN1, OR2K2, ORC1, PDE4A, PDGFRL, PDIA5, PDYN, PLD2, POLD4, PRKCI, PRRT3, PSMB9, PURA, RAB22A, RAD50, RBM14, RGMB, RNF11, RPA1, RPLP1, RTN4RL1, SAT1, SEC24B, SEZ6L2, SFI1, SLC16A1, SLC37A4, SLC39A10, SLC4A4, SMAD6, SMOC2, SOCS2, SPG7, STK24, STRBP, SYPL1, TBC1D2B, TBXAS1, TGFB1, TMEM216, TMEM237, TMEM8B, TMPO, TRAPPC10, TRIM16, TRIM59, TRMT2A, TRMT5, TTF2, TXNIP, UBE2W, UGCG, UTRN, VCX, VEGFA, VKORC1, WEE1, WNT5A, YAE1, YTHDF3, ZNF518A, ZSWIM6

Column: ADVS-8-2101458-s013.xlsx-S_Table_8_3_GSE21032-Unnamed_385
Caption: Supporting Table 8.3  Click here for additional data file
Genes (132): ABCC3, ACER3, ACOT7, ACTR1A, ALDOA, ANAPC5, APLP2, AQP2, ARPC1B, B4GALT1, CCNG2, CDC45, CLDN3, COCH, CSPG4, CTSC, DCN, DCP2, DDX19B, ECSIT, EIF5B, ERCC1, ESR1, ESYT3, ETV1, EXO1, FAM168B, FAT1, FGFBP3, FOXG1, FUS, FUT8, FZD9, GCA, GDF15, GDPD2, GGT1, GNA12, GSTM3, GYG2, HINT1, HSPA4, IER5, IFIT5, IL17RE, IL21R, IRF1, ITGBL1, IVD, KIF23, LCK, LDLR, LMF1, MACIR, MAGI1, MATK, MBP, MED23, MFHAS1, MIF, MMACHC, MRPS10, MYO1D, NAGLU, NEDD4L, NEU1, NFKB2, NRP1, NSMAF, OFD1, OIP5, OLFM1, OR1L1, OR2F2, PA2G4, PARP1, PDGFRB, PGAP1, PIN1, PLBD2, PLOD2, POLG, PPIL1, PPP1R7, PRICKLE2, PRR15L, PTEN, RAN, RECQL, REEP5, RETREG1, RHEBL1, RIMS2, SERPINE1, SGMS1, SHH, SIX1, SLC25A20, SLC25A25, SLC25A3, SORL1, SPEF2, SPHK2, SRSF10, SSH2, STX11, TCF7L2, TCTA, TGFB2, THBD, TIAL1, TIMCC, TIMP2, TMEM132D, TMEM41A, TNFRSF10C, TOLLIP, TP53, TRHDE, TTC39C, UBE2B, UBFD1, VMP1, VWA5A, WAS, WNT5A, WWC1, WWTR1, YWHAZ, ZNF16, ZNF32, ZNF559

Column: ADVS-8-2101458-s013.xlsx-S_Table_8_3_GSE21032-Unnamed_386
Caption: Supporting Table 8.3  Click here for additional data file
Genes (134): ADH1C, ALDH5A1, AMPD2, AP1AR, ARPC1B, ATG3, ATP6V1E1, ATP7A, BAP1, C2orf68, CACNA1A, CASP8, CASTOR1, CCAR1, CCL22, CCNT2, CD48, CKS2, CNTNAP5, COL4A6, COPS6, CPD, CSGALNACT1, CSRP1, CTSD, CXXC4, CYB5R4, DAPK2, DEXI, DNAAF1, DPYS, DYNLT1, E2F5, EFHD1, ELOVL6, FABP5, FAM110B, FSCN1, FUS, GAL, GDF15, GEN1, GPR153, H2AB3, H2BC12, HM13, HSPB9, IFRD2, IFT57, IFTAP, IGF1, IGFBP3, IRF5, JAG2, KATNB1, KRT18, KRT81, LCK, LMBRD1, MAGEA10, MAP2K2, MAP3K7, MED13L, MED17, MGRN1, MRPL19, MRPS30, MRTFB, MTARC1, NDUFB6, NFKBIZ, NME1-NME2, NOP58, NOS3, NPAS2, OR2L2, PDP1, PFKFB3, PIK3CB, PKM, PPBP, PPFIBP2, PPIG, PPP1R11, PRMT1, PRR13, PSMB10, RAB11A, RAB11B, RALGPS1, RBM33, RBM39, RIPK4, RNF157, RRS1, RTP4, RWDD1, SCD, SEMA3C, SENP2, SERTAD4, SETD6, SFXN1, SIGLEC10, SLC15A4, SLC38A10, SLC44A1, SLF1, SMAGP, SMARCA2, SMC1A, SNTB2, SPIB, SRP9, SRPK2, STK10, STK16, SYNJ1, TAAR8, TFPT, TGFB3, TGS1, TLE3, TP53INP2, TRIM5, TSLP, UBXN6, VTI1B, YES1, ZFPL1, ZFPM1, ZNF184, ZNF219, ZNF233

Column: ADVS-8-2101458-s013.xlsx-S_Table_8_3_GSE21032-Unnamed_387
Caption: Supporting Table 8.3  Click here for additional data file
Genes (131): ABL2, ABT1, ADAMTS20, AGAP1, AKR1B15, ALDH3B2, ALDH5A1, APBA3, ARAP2, ARHGAP12, ARPC1A, ATF4, ATP6AP2, ATRX, BCL9, BCLAF3, C6orf132, CALCR, CALML4, CAMK2N2, CAPN6, CBLB, CDK7, CDKN1C, CENPK, CHD4, CLTC, CREB5, CREBRF, CTSA, CTSH, DNAJC6, E2F1, ECH1, EIF4EBP2, ELF2, FAM53B, FEM1B, FUBP1, GIMAP5, GJA1, GNA12, GNA14, GPR19, GRAMD2B, HAAO, HIBCH, HIF1AN, HMGA2, HSD3B2, IGFBP3, IL20RA, INTS6, ITPR1, JHY, KDM4B, KHSRP, KLF6, KLKB1, KPNA4, KRIT1, LEFTY2, MALL, MBOAT7, MED26, MICA, MRC2, MRPL35, MYCBP2, MYOG, NACC2, NCAN, NDUFA1, NOSIP, OR6B1, PATJ, PHOSPHO2, PIK3R1, PLA2G6, PLCG1, PPM1G, PRR15, PTPRK, PYCR1, RAB6B, RBCK1, RFC2, RHOF, RIMKLB, RPA1, RPL29, RPN1, RPS26, RPS3, RTKN, SCP2, SELENOV, SETD2, SLC16A6, SLC39A3, SLC5A6, SPSB3, SPTLC2, SS18, ST13, SYNJ2, TAF1D, TAS1R3, TBC1D1, TENM4, TET2, TIMM50, TM9SF3, TOM1, TP53INP1, TRAT1, TREM1, TREX1, TSPAN8, TUBGCP6, UBE2Z, UPP1, VIPR1, VPREB1, XDH, XYLT1, ZBED4, ZFP57, ZNF251, ZNF695, ZNF787

Column: ADVS-8-2101458-s013.xlsx-S_Table_8_3_GSE21032-Unnamed_388
Caption: Supporting Table 8.3  Click here for additional data file
Genes (128): A2M, ABHD11, ABTB3, ACSF3, ADCY3, ADH1B, AK1, APOH, AQP10, AQP3, ARL6IP5, ASPH, ATF3, BAK1, CD248, CDC14A, CERS4, CHI3L1, CRLS1, CSNK1E, CX3CL1, CXXC5, DHRS7, DIAPH2, DNA2, DRG1, DTX4, EBF3, ECHS1, EGR2, ELOVL5, ERCC1, ERP29, ESF1, EXOC4, FAM229B, FUNDC1, GCNT1, GLG1, H2BC12L, HELZ2, HMGB3, HMGN1, HNRNPA3, HNRNPAB, HNRNPK, IFITM2, IGSF10, IL6ST, INSL4, ISG20L2, ITGA6, ITGA9, ITGB2, ITIH4, ITPKC, KCNAB1, KLF12, LFNG, LPGAT1, LRRC20, MARCO, MARK3, MDFIC, MED13L, MED27, MGAT2, MKNK2, MRTFA, MTUS1, NACA, NBN, NELL2, NHLH2, NID1, NODAL, NPC1, NUSAP1, NXT1, OR2A7, PAK5, PAPSS2, PCDH18, PHGDH, PIK3R3, PJA2, PLIN2, PNN, PPA1, PPARD, PPM1B, PPP1R14C, PRMT2, PRRG4, PTPRC, QRFPR, RAB38, RANBP1, RANBP3, RAP1GAP, RPL19, RPL27A, S1PR1, SDHB, SGPP2, SHCBP1, SHROOM4, SIVA1, SLC19A3, SOX17, SPINK14, SUCLA2, TBC1D22A, TBC1D31, THBD, TNKS2, UBE2H, UQCRFS1, UTP23, VCAM1, WDR12, WDR76, YIPF5, ZBTB5, ZNF140, ZNF451, ZNF608, ZNF827

Column: ADVS-8-2101458-s013.xlsx-S_Table_8_3_GSE21032-Unnamed_389
Caption: Supporting Table 8.3  Click here for additional data file
Genes (128): ACTG1, ADAM22, ADI1, ADRB2, AMN, ANAPC4, ANKRD6, ANXA7, AREG, ARHGAP10, ARPC2, ARSJ, ATP6V0E1, CCDC116, CCM2L, CCNC, CD68, CD9, CDC42SE2, CDK12, CDKN2D, CLIP3, CLN8, COL23A1, COQ5, CPNE7, CSPP1, CXCL1, DDAH2, DEPP1, DHRS7, DHX15, DIS3, DNA2, DYSF, EMILIN1, ENSA, EZH2, FADS2, FKBP5, FZD7, GALNT3, GATD3, GDF15, GPRC5A, GRN, HEMK1, HIVEP3, HMGA2, HNMT, HOXA6, HPGD, IER5L, IP6K2, IPO7, IQGAP3, IQSEC2, KRT85, LCP2, LGMN, LMO7, MCFD2, MED7, MFN2, MN1, MRPS14, MTARC1, MYO5A, N4BP2, NBL1, NCAM2, NFATC3, NIPAL4, NKPD1, NUCB2, OFD1, OR6C4, OTOF, PDE4B, PDP1, PISD, PLCXD1, PLOD2, PLXNB2, POMT1, PPIE, PROK1, PSMA7, PTK2, PTK6, REXO4, RNF168, ROMO1, RORA, RPL36, RUVBL1, SAMHD1, SCN4A, SELENOP, SH3RF3, SLC38A12, SLCO3A1, SMCP, SNX13, STAG1, STARD5, SUOX, SYCE2, SYK, TADA2A, TENT5A, TFAP2C, THBS1, TMED2, TNFRSF13B, TOX4, TRAF3, TSPAN18, TWF2, UBP1, UHRF1, WAPL, WBP1L, YIPF2, ZDHHC6, ZFP91, ZNF780B, ZYG11B

Column: ADVS-8-2101458-s013.xlsx-S_Table_8_3_GSE21032-Unnamed_390
Caption: Supporting Table 8.3  Click here for additional data file
Genes (126): ACP2, ADGRB2, ADRB2, AFAP1L1, AKAP1, ALMS1, AR, ARL6IP6, ARPC4, ASH2L, ATG2B, ATP2A2, ATP6V1A, ATP6V1E2, BCAR3, BCAT1, BPHL, BRWD1, BSCL2, C5orf34, CALB1, CCAR1, CCDC148, CD276, CD2AP, CD302, CDKN1A, COL11A2, CSF1R, CTCF, CYRIB, DCAF10, DDX39B, ECM1, ENG, ENTREP1, FAH, FAM78A, FBP1, FCSK, FOS, FOXK2, FUT9, G3BP1, GALNT6, GATB, GDF10, GLS2, GNAS, GNS, GRWD1, GTPBP10, IGFBP4, IL1RAP, KLHL20, KLK12, KRT36, MAN2C1, MAP3K14, MCHR2, MLH1, MNAT1, MOB1A, MRS2, MT4, MTCH2, MTM1, NAPSA, NCAPH, NEURL1, NIPSNAP2, NR3C1, NR4A3, OAT, OPN3, OR6C2, OSGIN2, PA2G4, PAPSS2, PDGFD, PDLIM1, PGM1, PHB2, PLEC, PLEKHA2, PLG, PLS3, POLG2, PRR29, PSMC3IP, PUS7, PYCR1, RBM48, REEP1, RELA, ROCK2, RPL35, SBNO2, SDC1, SECTM1, SERPINB5, SH3BGRL, SLC17A9, SLC26A2, SLC27A3, SOS1, SRD5A3, SRSF1, SSNA1, SYTL2, TAF12, TBL1XR1, TFRC, THPO, TIMM44, TINF2, TMEM131L, TMEM59L, TPCN2, TPI1, UACA, ULBP2, UNC50, VAMP4, VCPKMT, ZMYM2

Column: ADVS-8-2101458-s013.xlsx-S_Table_8_3_GSE21032-Unnamed_391
Caption: Supporting Table 8.3  Click here for additional data file
Genes (129): ADCY1, AKR1C1, ARAP2, ARMCX1, ARPC3, ATG12, ATP2B2, ATP5IF1, ATP7A, BCOR, BEX4, BUD13, CAB39, CALD1, CASR, CD24, CELF2, CENPI, CIRBP, CNGA1, CNPY2, COL5A1, CREG2, CUEDC1, CUTA, CXCR6, DDHD1, DESI1, DESI2, DHCR7, DMTF1, DPP3, DYNLL1, EGR1, ENTPD7, EPHA7, ERLIN1, EVI2A, FBXO16, FLCN, G3BP1, GAB1, GDF15, GIT2, GLYR1, GPLD1, GRK6, GSPT1, HK2, HLF, HNRNPA0, HOXA1, IDI1, IGSF3, IL18, ING4, IPO5, ITGA6, KCTD2, KHDC1L, KIAA1217, KLF2, KLHL3, KPNA3, KRT7, LAPTM5, LRMDA, LRRC15, LRRC59, LTBP2, MASP1, MED20, MEF2A, MEST, MIS18A, MLLT3, MRS2, MYH11, NAA25, NBN, NCBP1, NDUFS3, NFIB, NKG7, OR7E24, PARP1, PEX7, PIGX, PRR11, PSMB4, RB1, REEP5, RFFL, RICTOR, RND3, RPL38, RPSA, RTN3, RTP3, SAMHD1, SETX, SGPP2, SH3GLB2, SHOC2, SKA2, SLC35F3, SLC7A7, SPTBN2, STK17A, STOX2, SULT2B1, SYDE2, TAF9B, TAS2R46, TBL1XR1, TECPR2, TIMP1, TIRAP, TLR10, TNFAIP3, TNFAIP8, TRAF3IP2, TRERF1, TTC12, TUFM, VOPP1, ZFP42, ZNF175, ZNF396

Column: ADVS-8-2101458-s013.xlsx-S_Table_8_3_GSE21032-Unnamed_392
Caption: Supporting Table 8.3  Click here for additional data file
Genes (126): AASDHPPT, ABHD11, ADCY9, AKAP12, AKR1C1, ALDOC, AMBP, ANKRD1, ARCN1, ARHGAP25, ARPP19, C11orf71, C1QBP, CACNA1I, CARD8, CCND3, CCR1, CD36, CDC23, CDC42, CHAF1B, COLQ, COXFA4L2, CRYM, CTDSP2, CTSC, DENND3, DOCK4, EIF1AX, EIF3J, EVI2B, EZH2, FGF5, FOXM1, FRMD4B, FTO, GOT1, GTF3C3, H3C8, HCCS, HCFC2, HIPK1, HOXD3, HSPA4L, IL1B, ILRUN, INTS13, IQGAP1, KATNBL1, KISS1R, LARS1, LIF, LIMK2, LMOD1, LTB4R, MAP2K3, MAP3K2, MAP4K4, MBP, MDFIC, MEIS1, MEST, MIA2, MINAR1, MRPL42, MX2, MYDGF, MYEF2, MYH14, NDUFS8, NFIB, NFKBIZ, NLRP8, NWD1, OGFRL1, OR2G6, OTUD4, PDLIM1, PGM2L1, PLBD1, PLD1, PLIN2, PPFIA1, PSMB7, PTS, RBM47, RFC5, RHBDF2, SH3BGRL, SHC1, SIPA1, SLC26A1, SLC26A3, SLC2A11, SLC2A3, SLC31A1, SLC39A8, SLC44A2, SLC7A6, SMIM2, SPAG1, SPIN1, SRC, SSBP1, ST18, SYT9, TCN2, TGM1, THRAP3, TIGAR, TMEM132E, TMEM135, TMEM158, TMSB15A, TRAP1, TRPV4, TUBGCP3, UQCC3, USP34, USP6NL, ZHX3, ZMYM2, ZNF324B, ZNF524, ZNF593, ZNFX1

Column: ADVS-8-2101458-s013.xlsx-S_Table_8_3_GSE21032-Unnamed_393
Caption: Supporting Table 8.3  Click here for additional data file
Genes (127): ACAT2, ADAM28, ADGRE3, AKR1C3, ANKRD11, AP3S2, ARFGAP1, ARL1, ATP2A2, ATP8A1, AURKB, BICDL1, BZW2, C18orf32, CCDC85B, CCDC93, CD2BP2, CDC16, CDK14, CEP170, CFB, CITED2, COL11A1, COL15A1, COL4A1, COL4A3, CXCL1, CYB5B, DCTN1, DDC, DENND1A, ECE2, ECHDC3, ENDOG, ENTREP1, ERI3, FAM8A1, FBLN2, FBXL16, FDXR, GCH1, GFRA1, GGCT, GRN, GSR, GTF2H1, GTF2H4, H2AC8, HPX, HSD17B4, HSPB6, KANK3, KLF3, LAIR1, LAPTM4B, LARS1, LPCAT1, MINDY1, MND1, MPZL3, MRI1, MRPL15, MRPL4, MX1, MYC, MYOF, NANP, NCOR1, NDUFB7, NFIX, NONO, NPM1, OR6K3, P4HTM, PAFAH1B1, PARP9, PAX9, PAXIP1, PGAP6, PHF21A, PIR, PITPNC1, PLCG2, PPP1R3C, PRKRA, REEP1, REM2, RPS18, RPS29, SEC22A, SEZ6L2, SLC12A7, SLC13A2, SLC3A2, SLC5A3, SLIRP, SMG6, SMPD1, SNX10, SPINT2, STIP1, SUMO1, SVIL, TAGLN, TAGLN3, TANK, TAOK2, TARBP2, TIA1, TLN1, TLR7, TMEM243, TRIM21, TRIM73, TRPM8, TST, UBE2D4, UBE2N, UPB1, USP47, UTP3, VIM, VTN, WDR77, WIPI1, ZNF165, ZNF189

Column: ADVS-8-2101458-s013.xlsx-S_Table_8_3_GSE21032-Unnamed_394
Caption: Supporting Table 8.3  Click here for additional data file
Genes (121): ALDH7A1, ALOX12, ARMCX6, ASB6, ASL, ATP1B3, ATP6V0D1, B3GAT1, CAPG, CASP8, CCNA2, CDC40, CDC6, CLK1, COL4A4, COLEC12, COX4I1, CYP4B1, DAZAP2, DCBLD2, DCTN6, DEK, DOCK4, E2F4, E2F7, EBF1, EIF4G3, ELOVL7, EMC8, EPN3, ERRFI1, FARS2, FARSA, FCGRT, FNTA, GATA3, GDF15, GDI1, GJC3, GNA13, GPR65, GUSB, HAS2, HSPA2, HSPB8, HYCC2, IFT56, IL17RB, IL4R, IL6ST, KICS2, LEMD3, LMO4, LYST, MRC1, MRPS31, MTUS1, MYL6B, NCOR2, NLN, NMT2, NUMB, OR6Y1, OXA1L, PADI2, PARM1, PDE8A, PHETA2, PHTF2, PLCXD3, PLTP, PM20D2, POLR1F, PPP4R2, PTPRR, RBMXL1, RBPJ, RCN3, RETREG3, RGS13, RPL35A, RPL37A, RPRD2, RTCA, SDCCAG8, SERPING1, SGF29, SIGLEC15, SIK3, SLC12A1, SMARCD1, SPATA13, ST13, STIM1, SYT6, TAP1, TCIRG1, TGFB1I1, TGFBR3, THBD, TLR3, TMEM218, TNFAIP3, TPM1, TRAF1, TTLL1, TUT1, UBE2G2, UPB1, UPP1, VAMP2, VPREB3, WDR26, WDR77, WEE1, XPA, ZDHHC24, ZFAND4, ZFPM1, ZNF133, ZNF511

Column: ADVS-8-2101458-s013.xlsx-S_Table_8_3_GSE21032-Unnamed_395
Caption: Supporting Table 8.3  Click here for additional data file
Genes (126): ABRACL, ABTB3, ACAP2, ACTN1, ADCY9, AGPAT5, AIFM1, ARID5B, ARL15, ARL6IP6, ATP5F1A, C1QC, C8orf33, CALD1, CAPG, CCL13, CCNA1, CFAP45, CHRNA7, CLDND1, COL14A1, COLGALT2, DEK, DHFR, DLEC1, DTX3L, EEF2K, ELOC, ERGIC1, FAM86B1, FLNC, FOXO6, FUS, FXYD6, GABRA1, GALR3, H2AC25, HOXD12, HSD17B8, HSD3B7, IL37, IPO5, IRAK3, JAG1, KRT8, LAPTM4A, LBR, LDLR, LIMS1, LRPPRC, LSM4, MAN2A1, MAP4K4, MAPKAPK2, MCEE, MREG, MS4A2, MYCL, NECTIN4, NRP2, NTRK2, NUDCD3, OASL, OR10AD1, PAFAH1B1, PCMTD2, PFKFB3, PLK4, PMS1, POLB, POMT2, POU6F1, PPM1A, PPP2R1B, PPP2R5C, PRIM2, PRR4, PRSS23, PTGER2, PTGR1, QRSL1, RAB31, RAF1, RARB, RAX, RBM25, RBM39, RPS19, RYK, SAMHD1, SAR1B, SEC63, SH3GL1, SLC16A3, SLC20A1, SLC41A2, SLC7A6, SMIM26, SNAI2, SNX24, SPCS3, SRP9, SSR3, STX11, STX5, STYXL1, SYK, TAFA5, TGS1, THOC2, TK2, TMEM132A, TMEM14A, TMEM252, TMPRSS11D, TMSB4X, TNFAIP3, TNNT1, TOMM20, TRIM26, TRMT5, TTC21A, UNG, UPP1, VEGFD, YES1

Column: ADVS-8-2101458-s013.xlsx-S_Table_8_3_GSE21032-Unnamed_396
Caption: Supporting Table 8.3  Click here for additional data file
Genes (124): ABCC9, ACSF2, ACTR3C, AMER1, AMOTL1, ANKRD46, ANXA3, AP2M1, ATP11B, ATP1A2, ATP8B2, AUH, C9orf152, CCNB1, CD53, CD63, CD72, CDC14A, CHAD, CLDND1, COPG1, CPOX, CRYAA, CUBN, CXADR, DHRS11, EIF4A3, ENPP2, ESD, FAR1, FBLN1, FBP2, FRMD6, GCDH, GGT5, GPR183, GPSM2, GSTM4, H2AZ2, HDAC7, HLA-DQA1, ID4, IL6ST, KCNE1, LILRA2, LMNA, LONRF1, LUM, MACROD1, MAMDC2, MAML2, MAP3K7, MITF, MLPH, MOB1A, MOB3A, MYO1B, NACC2, NAV3, NDUFB3, NECAB2, NELL2, NFAT5, NFYB, NOTCH1, NPFF, NT5DC2, OAS3, OR8U8, PAK2, PGRMC1, PHYH, PIGF, PLAAT3, PLS3, PPP4C, PRR11, PSEN1, PTP4A2, PTPN6, RAB29, RAD18, RALA, RBX1, REN, RFTN1, RGS20, RNF10, RPAP3, RPS14, RPS6KC1, SCN9A, SERPINE1, SFRP2, SLC44A1, SLC6A5, SLC7A11, SLC7A5, SPRED2, SQOR, SRP14, STK3, STX16, STXBP2, TERB1, TFAM, THUMPD3, TIMM17B, TJP2, TMEM160, TMEM222, TMPO, TP53, TRIP6, TRIR, TRMT10A, TSR3, UGGT2, VPREB3, XPA, YAF2, YKT6, ZNF185, ZNF280B

Column: ADVS-8-2101458-s013.xlsx-S_Table_8_3_GSE21032-Unnamed_397
Caption: Supporting Table 8.3  Click here for additional data file
Genes (123): AATF, ACTBL2, AGRN, AIM2, ANKRD12, ANO1, ARHGAP1, ATM, ATP6V1E1, ATR, BLTP3A, C2CD5, CCND2, CCR7, CD44, CD47, CDC27, CDKN2D, CENPU, CHD3, CHKA, CHST11, CKMT2, CPSF6, CRISPLD2, DAPP1, DPP7, DUSP6, EFHD1, EZHIP, F2RL2, FIGNL1, FMOD, FPR1, GALNT12, GCLM, GOLGA4, GORAB, GPR68, GRID2, GRIN2D, GSTA4, GSTP1, HEATR1, HLA-DPA1, HSD17B4, IGFBP2, IHH, IL33R, IL5, IMPACT, IRAK1, JUN, KCNA4, KCTD12, KIF13B, LAMB2, LIPA, MAL, MAML1, MANBA, MATN2, MELK, MRPL52, MX2, NCAPG, NEK7, NFIA, NREP, OAF, OAS2, OR4K15, PANK3, PARP1, PLAUR, PNO1, PNPLA3, POLDIP2, PRR7, PTCH2, PTP4A2, PTPRF, PTTG1, PVR, RAB19, RASA2, RCN3, RECK, RFLNB, RIIAD1, RRAGC, RRM1, RRP1B, SBF2, SCAMP1, SEC63, SEMA3B, SEMA3E, SERPINE1, SFTPA2, SIRT1, SLC1A1, SLC28A2, SLC7A7, SMARCC1, SNX18, SPEF2, SRGAP3, SRP19, SRP68, STARD10, TAP1, TARS2, TCIM, TICRR, TMPRSS11E, TRIM42, TRPC3, TSFM, USP32, USP46, WDR26, ZFAND3

Column: ADVS-8-2101458-s013.xlsx-S_Table_8_3_GSE21032-Unnamed_398
Caption: Supporting Table 8.3  Click here for additional data file
Genes (122): ABLIM1, ACOX3, ANKMY2, ANXA7, ARHGEF11, ATMIN, ATP10A, ATP6V1H, AVP, B3GNT2, BTRC, CA8, CCT6B, CDKN1B, CDS1, CLDN1, COX7A1, COX7A2L, CREG1, CRTC2, CSPG5, CTSZ, DPM1, DZANK1, ECE2, EDNRA, EHBP1L1, ELOVL7, ENPEP, ENTR1, ESCO2, ETNK1, FADD, FAM81B, FBXO31, GDF11, GGA1, GOLM1, GPX3, HCFC2, HK2, HPS1, IGSF3, ITGB7, KCNN3, KIR2DL1, KLF10, KLF4, KLHL5, KLK7, KRT23, LLGL1, LRIG1, LRPAP1, LRPPRC, LYN, MAD1L1, MAP2K3, MAPT, MESP1, MMP1, MOS, MYD88, NALF1, NEK7, NFATC3, NQO1, NR4A3, ODAD2, PANK1, PAPOLA, PARP9, PDCD4, PHGDH, PLAA, PLIN2, POLA2, PPARG, PPP1R11, PPP2R5D, PRKAR2B, PTCD3, PTPN22, R3HDM4, RAD54L, RASAL2, RELN, RERE, RHBG, RHEB, RUNX1, S100P, S1PR4, SGCD, SLC25A36, SLC28A1, SLC44A4, SOCS3, SQSTM1, SRP54, ST3GAL2, STRAP, TAP2, TBL1XR1, THNSL2, TIMM23, TNS3, TRA2A, TRAF4, TRPC6, TUBA1A, TWIST2, UBR2, UBR5, UFM1, UPP1, VAT1, YES1, YIPF6, YWHAG, ZBTB34, ZBTB38

Column: ADVS-8-2101458-s013.xlsx-S_Table_8_3_GSE21032-Unnamed_399
Caption: Supporting Table 8.3  Click here for additional data file
Genes (122): ABCC4, ACO1, ACO2, ADAMTS6, BACE2, BCL11A, BOP1, CAV2, CCDC82, CCND3, CCNF, CCNG1, CD22, CDK1, CFB, CHMP1B, CHPT1, CLDN4, CLPTM1L, COL3A1, CPSF3, CYGB, CYP2E1, DARS1, DDAH1, DEDD, DEK, DHFR, DHX36, DPYD, ELOC, EVL, FASN, FASTKD4, FIP1L1, GALR2, GASK1B, GNG4, GPD1L, GPRASP3, GUCY1A1, H2AC11, H2AZ1, HNRNPK, HSPB8, HTR3B, IFNB1, IL1B, ISG15, ITM2B, KHDC4, KLC1, LAMB1, LOXL1, LSM5, LTBP4, LUC7L3, LY75, MAFK, MCTS1, MDH1, MGLL, MIA2, MISP, MOSPD1, MYD88, NAV2, NAV3, NDC1, NEMP1, NOS3, NOTCH1, NPTN, NR2F2, NSMCE3, NUFIP2, PIM1, PINX1, PLCD1, PLEK2, PPP2R2A, PPP2R3A, PRDX4, RAB31, RALGPS2, RFK, RPA4, SAT1, SBNO2, SEC11A, SERTAD2, SEZ6L, SEZ6L2, SLC24A1, SLC2A3, SLC2A9, SLC6A12, SMARCC1, SNN, SNRNP70, SOCS3, SPINT1, SRP68, ST3GAL5, STARD5, STBD1, TAX1BP1, TBC1D24, TBCD, TCF19, TLR1, TPMT, TRIM25, TRPM4, TUBA4A, U2SURP, VIRMA, VSNL1, XRCC2, ZBED3, ZBTB18, ZNF76

Column: ADVS-8-2101458-s013.xlsx-S_Table_8_3_GSE21032-Unnamed_400
Caption: Supporting Table 8.3  Click here for additional data file
Genes (118): ACYP1, ADCY6, ADGRF1, ANAPC5, APEX1, ARG2, ATF6, BATF3, BBX, BCAT1, BGLAP, BRCC3, BRIP1, CALCOCO2, CCNG2, CDC14A, CDC42BPA, CENPE, CHL1, CHMP4C, CIAPIN1, CLEC4A, CLIC1, CLPX, COP1, CTNNB1, CTSS, DGAT2, DMD, EDEM2, EEF1E1, EIF2A, ELOB, ETS1, EXTL3, FADS1, FARP2, FAS, FERMT2, FLII, GCAT, GMIP, GRK3, H2BC11, HADHB, HCAR3, HIF1AN, HNRNPA0, HNRNPC, HOOK1, HUS1, IKZF5, JAK3, JCHAIN, KIF21A, KLF9, L3MBTL4, LEAP2, LGR4, LPCAT2, LRRC20, LTA4H, MADD, MAGT1, MFAP3L, MMUT, MRPS21, MRPS31, MS4A2, P2RY10, PI3, PLCE1, PLPBP, PLXNB3, PPTC7, PRKAR1B, PRRC2A, PTDSS2, PTPN22, PTPRD, RBM39, RGS16, RHOC, RNASET2, RNMT, RPL18A, RSPO4, SEL1L3, SFMBT1, SGTB, SLC24A1, SMAP2, SP100, SPA17, SRP72, SRSF10, SUGCT, TBC1D1, TMC8, TMEM41B, TMEM91, TNFAIP2, TPRA1, TRAPPC2L, TRIM24, TRMT6, TRMT9B, TSC2, TSPAN13, TTF2, UHMK1, USP18, VSNL1, VWA8, YME1L1, ZNF277, ZNF765, ZWINT

Column: ADVS-8-2101458-s013.xlsx-S_Table_8_3_GSE21032-Unnamed_401
Caption: Supporting Table 8.3  Click here for additional data file
Genes (121): AAGAB, ACOX2, ACTB, ADAT1, ADGRE2, AKNA, ANKRD12, ARG2, ARL8B, ARRB1, AUH, AURKA, BCL7A, BMP6, BOK, BTK, C16orf46, CASP6, CCK, CCNE1, CDC25B, CDH13, CLDN11, CLNS1A, CSF2RB, CYP11A1, DENND2D, DGKI, DLST, DNAJA2, DTL, DYRK2, FAH, FCGR2B, FOXD1, FYN, GNB2, GPC4, GPR157, GULP1, HEG1, HMGCS1, HOOK1, HOXA6, HPD, HSPA14, IER3IP1, IFIT3, IL1B, IL21R, IRF6, ISG15, LEFTY1, LGR5, LRP8, LYRM1, MAP4K5, MCOLN3, MED24, MFSD6, MIMS2, MKI67, MMGT1, MRPL54, MT2A, MTSS1, MUC20, MYBL2, NAA16, PABIR2, PALS1, PAPOLA, PDXDC1, PHC2, PLCH2, PNRC1, PPAN, PPWD1, PRB1, PTPN14, PVR, RAP1GAP2, RASD1, RASGEF1B, RICTOR, RMND5A, RPL21, RRAS, RSPH1, SAT1, SCUBE2, SF3A3, SGPP1, SHISA7, SIGIRR, SLC16A7, SLC22A17, SLC25A28, SLC35F2, SLC7A1, SMAD1, SPACA9, SRPRA, STRN3, SYNE3, TAC1, TAF1, THRAP3, TMOD3, TSC22D1, TSPYL5, TTC3, TYW1, UFL1, UGCG, VSIG4, WAPL, XPO4, ZAP70, ZNF277, ZNF43

Column: ADVS-8-2101458-s013.xlsx-S_Table_8_3_GSE21032-Unnamed_402
Caption: Supporting Table 8.3  Click here for additional data file
Genes (117): ACTB, ADGRA2, AEBP2, AGTPBP1, AHCYL2, ASAP1, ASB9, AVPI1, BLOC1S4, C1QL4, C6orf120, CCKAR, CCNH, CCT3, CD53, CDCA5, CDH2, CDK2AP1, CHRNA9, CIITA, COMMD1, COMMD5, CPT2, CXCL11, CYC1, DDX17, DDX60, DLD, DSP, ECH1, ECI1, EIF3J, EMILIN3, ENPP6, EPHA4, EPHX1, EVA1C, FANCA, FNBP1, FTL, G6PD, GRP, GSN, HBEGF, HIF1A, HOMER1, IARS1, IDH2, IER3, IL11RA, ITGA3, KRAS, L1TD1, LAMP1, LBP, LTB4R, LTBP2, MAGOH, MAP7D2, MAPKAP1, MED20, MGAT4A, MPRIP, NCAPH, NDRG4, NOP2, OGFR, OGFRL1, PCK2, PDE1A, PGAM5, PHLDB2, PLA2G12A, PLD3, PLSCR1, PPP1R15A, PPP3CC, PRKDC, PTGES, PUDP, RARG, RASGEF1B, RBP4, RGCC, RNASE4, RPS6KA5, SKP2, SLC25A40, SLC30A5, SLC33A1, SLC8A1, SMIM7, SRGAP3, SSR1, SULF1, SVIL, SYK, SYNE2, TIMM9, TK2, TLE1, TLK2, TMEM117, TMEM140, TMEM150A, TOMM70, TPP2, TUB, UAP1L1, UPP1, UTS2, WDR26, WDR72, ZC4H2, ZCCHC2, ZER1, ZMYM6

Column: ADVS-8-2101458-s013.xlsx-S_Table_8_3_GSE21032-Unnamed_403
Caption: Supporting Table 8.3  Click here for additional data file
Genes (114): ABCA4, ABCB1, ABHD10, ACAT2, ADGRE1, ADGRG1, AMN, ANKRD35, APPBP2, ATP5F1A, ATP6V1A, ATRX, B3GAT1, BMP4, BRD7, C3, CBL, CCDC160, CCKBR, CCL18, CCNA2, CCND3, CD44, CDCA2, CKLF, CPEB2, CRYBB3, CSF3, CYP26B1, DBH, DGKD, DIABLO, ECE1, EPS8L1, EPYC, FAM13B, FAM163A, FZD4, G6PC3, GAREM1, GPSM2, GTF2A2, HDAC4, HGD, HLA-DMA, HPSE, IFI6, IL10RB, IMPDH1, KIF23, LCN2, LEF1, LYSMD2, MED12, MED6, MICAL2, MMP13, MRPS6, MTPAP, NBPF3, NDUFB7, NDUFB8, OSGEPL1, PCNP, PHB1, PIGA, PJA2, PKMYT1, PLAU, PLXNA2, PMM1, PRIM1, PROKR1, PSMD1, PTPRF, RBM14, RDX, REV1, RGS2, RITA1, RNASEH2B, SCIN, SECISBP2L, SERPINE1, SIGLEC7, SNTA1, SPRING1, SPRY1, SRSF1, SSBP2, SSR2, ST6GAL2, STAT5B, TNFSF8, TP53INP2, TRAF5, TRIB3, TRPM4, TSC22D3, UAP1, UBE2C, UPP1, VRK1, VWA8, WDR33, WDR45, XRCC3, ZBTB2, ZEB1, ZNF207, ZNF219, ZNF317, ZNFX1, ZW10

Column: ADVS-8-2101458-s013.xlsx-S_Table_8_3_GSE21032-Unnamed_404
Caption: Supporting Table 8.3  Click here for additional data file
Genes (112): AADAC, ABCC5, ACVR1, ALDH6A1, ASB8, ATP5MC3, BACE2, BCL10, BORA, BRD8, C1R, C3AR1, CAPN13, CCDC3, CD55, CDC42, CEP295, CFDP1, CFH, CH25H, CHST3, CLEC11A, CR1, CUL1, CXCL2, CYB5R1, CYP1A1, CYP2A6, CYTH1, DBI, DBT, DHRS4, DNAH5, DPH5, DTNA, ECEL1, EIF5A, FADS3, FAM174B, FRMD4B, FRMD8, GABBR2, GCH1, GLRX, HCFC1, HOXD9, IFIT1, IL13RA1, IL1R1, IL1R2, LILRB1, LILRB3, LMBRD1, MAOB, MBLAC2, MED25, METTL4, MGAT1, MID2, MNDA, MRPS34, NAP1L1, NCBP3, NINJ1, NMU, NPTX1, NUDT6, OSBPL8, P4HTM, PGBD5, PGM3, PIAS1, PIGQ, PLAC8, PRXL2A, PRXL2C, PTPN14, RAB5A, RBFOX2, RBM47, RNF123, RTTN, RXRG, SERPINB7, SFXN3, SLC38A5, SLC41A3, SLC4A10, SLC8A1, SMC3, SPINT1, SPRED2, SSR3, STK11, SUMO1, TCF7, TGM2, TMED4, TMEM201, TMX1, TPI1, TRAF6, TSC22D2, TWSG1, UBXN2A, UCK2, USP39, USP53, WNT3A, YIF1A, ZNF143, ZNF274

Column: ADVS-8-2101458-s013.xlsx-S_Table_8_3_GSE21032-Unnamed_405
Caption: Supporting Table 8.3  Click here for additional data file
Genes (113): ACACB, ANKRD16, ANP32E, APLP2, ASCL1, ATF7IP, ATP5F1C, ATP6V1F, ATXN10, AVPR2, CACNA1D, CCNB2, CCT7, CD1B, CDK19, CDKN1A, CENPU, CERCAM, CERS5, CHD1, CMSS1, COL2A1, CPD, CPSF1, CTSZ, CYP11A1, ECE1, ELOVL2, EXTL3, F2RL3, FBP1, FBXW7, FLCN, FOXN3, GABBR1, GADD45B, GLI3, GNA11, GPI, GRB14, HADH, HAUS3, HCCS, HEATR3, HIBCH, IFT70A, IGSF3, ILF3, IRF1, ISG15, KALRN, KATNIP, LSM11, MATK, MBP, MDH2, MID2, MT2A, MUL1, MYH9, MYRF, NALF1, NCOA3, NOTCH2, NPAS2, NUP107, OBSL1, OPHN1, OR7C1, OVOL1, PFKFB1, PIK3IP1, PJA2, PMEPA1, PNP, PPP2R5C, PRMT2IP, PRR11, PSD4, PTPN6, RAB7A, RAD23B, RBP4, RETSAT, RNASE2, RPL14, RPL22, SECISBP2, SHCBP1, SLC2A6, SLC33A1, SMG7, SOCS5, SPON2, SPRING1, SSR4, SUDS3, TCF3, TFRC, TNIP3, TOMM20, TP73, TPP2, TRIM41, TSC2, TSPYL4, TWF1, VAV1, WWC3, ZEB2, ZNF557, ZNF608, ZNF638

Column: ADVS-8-2101458-s013.xlsx-S_Table_8_3_GSE21032-Unnamed_406
Caption: Supporting Table 8.3  Click here for additional data file
Genes (114): ACLY, ACOX2, AKAP19, ANXA3, ARAF, ARFGAP1, BAG2, BGN, CACNG2, CCDC78, CCNE2, CDC45, CENPA, CENPM, CLN8, CNOT4, CREB1, CUL3, DLST, DNM1L, DUSP5, EIF1, FBL, FEM1B, FOXD1, FUS, GABRA1, GCC2, GLS2, GNAS, GOLM1, GPR35, H2AX, HIPK2, HMGXB4, IGFBP3, IRF1, ITFG2, KCNC2, KIAA0040, KIF3C, KLF5, KPNA2, KRCC1, LDB2, LIMCH1, MARCKSL1, MB, MKNK2, MOCOS, MRPL1, MRPL41, MRPL58, MRPS22, MTF2, NQO2, NR1H4, NRDE2, NSD2, NUP62, OTUB2, PARG, PAXBP1, PDCD7, PDE9A, PIGQ, PIP5K1B, PKN2, PLA2G4A, POLA1, POLE2, PPIF, PRPF4, PRX, PTN, PTPRJ, PURA, RAB27A, REEP3, RNF10, RNF19A, RPRML, RUSC1, SDC2, SF3B1, SIAH1, SKA1, SLC16A3, SLC20A2, SLC22A6, SLC25A33, SLC35D2, SLC37A4, SLC7A7, SMAD5, SNTG1, SREBF2, ST6GAL1, STARD7, STIM2, TAAR5, TAF10, TFCP2, TFPI, TGIF2, TIMM17A, TMX1, TPST1, TRIB3, TXNRD1, VCL, WFS1, WNT10B, ZCCHC7

Column: ADVS-8-2101458-s013.xlsx-S_Table_8_3_GSE21032-Unnamed_407
Caption: Supporting Table 8.3  Click here for additional data file
Genes (110): ACOX3, ACTR1B, AFF4, AKAP11, APOL3, AREG, ARHGAP24, ARHGDIB, ATF1, ATP1A3, ATP5F1A, BAX, BCAR3, BCL2L1, BIRC3, BMP8B, C1QTNF7, C9orf40, CAV1, CCP110, CDCA7, CDHR5, CDR2L, CENPL, CEP350, CNDP2, COL4A5, CPOX, CRKL, CYP2R1, DAPK2, DBP, DDIT4, DLGAP2, DUSP6, EIF2B4, ENC1, ERMP1, FIGN, FLT3LG, GBP2, GFPT2, GM2A, GPNMB, GSS, GUCY1A1, H2AC16, H2AC17, H2AX, HS3ST3B1, IER5, IFI44, INF2, IRF7, ISG20, KAT2B, KIF21B, KLHL41, KLKB1, LIMS1, LPAR2, LSM3, MAGI2, MAPK8IP1, MBD6, MEF2A, MEIG1, MTMR3, NDUFA2, NDUFB8, ORAI3, OXCT1, PDE4B, PFN2, PGF, PIGO, PIKFYVE, PKD1, PKM, PPBP, PRDX6, PREX1, PRTFDC1, PTPRJ, RAB4B, RHOA, RIOX2, RPL37, RRM2, SEC61A1, SELENOK, SERPIND1, SETDB2, SLC12A2, SLC22A8, SRSF3, ST6GAL1, TAF15, TBCA, TMEM125, TRAF1, UBAP2L, VDR, VEGFA, VOPP1, VPREB3, ZDHHC13, ZEB2, ZNF821, ZSCAN2

Column: ADVS-8-2101458-s013.xlsx-S_Table_8_3_GSE21032-Unnamed_408
Caption: Supporting Table 8.3  Click here for additional data file
Genes (111): AADAC, ABI3BP, AKAP11, AKAP12, APBB1, APBB2, AQP1, AQP3, ARG2, ASF1B, ATP1B3, BCAP31, BLM, BOP1, C3AR1, CALHM6, CARD10, CD69, CDV3, CLASP1, CLDN1, CMKLR1, CORO1C, COX6B1, CPQ, CXCL1, CYP51A1, DHX36, DHX8, DLST, DNMT1, DSP, ELOVL3, ENSA, ENTPD4, F3, FAM162A, FBL, FBXO7, FBXW10, FGF8, FHL1, FKBP4, G2E3, GAA, GADD45G, GNG8, GNMT, GOLPH3L, GRAMD4, GRHL2, GSN, H1-2, HERC1, HMGCL, HNRNPUL1, IKZF2, IL1A, INCENP, KLHL12, LGR6, LIN52, MLXIPL, MSI2, MXD1, MYO5C, NDUFAB1, NME1, NSD3, PARN, PCDH9, PCK1, PDLIM1, PLEC, PLPP5, PNP, PRELID1, PRR3, PTGER4, PTX3, RAPGEF2, RMDN3, RPA3, RPL39L, RPS20, SERPINI2, SLC25A36, SLC7A11, SLTM, SMIM14, SORBS1, SPRY4, SPTLC2, SRSF1, SYCP3, SYPL1, TAAR2, TBCC, TFRC, TMX3, TNFSF11, UBA5, VEGFB, VTN, WDR36, WDR81, WHR1, ZBTB16, ZDHHC3, ZNF76, ZW10
